Gene lists read by software from the paper's tables and supplementary files (Rummagene). Names were converted to human gene symbols, whatever the organism studied; row order is not kept.

Genes (6): CCR2, ICAM1, SELE, SPP1, TRPV1, VCAM1
Column: main.nxml--Target
Caption: several atherosclerotic NMs have been identified, with key vascular-specific and non-vascular-specific variants shown in **Table 1**  Vascular-specific NPs in ASAdhesion molecules and integrinsVCAM1ICAM1E-selectinαVβ3-integrinCCR2Profilin-1TRPV1OPN

Paper: PMC10638499
